Paper: PMC8566729 (part 5 of 8)
Gene lists read by software from the paper's tables and supplementary files (Rummagene). Names were converted to human gene symbols, whatever the organism studied; row order is not kept.

Column: Table_8.xlsx-hsa-miR-663a-16_Autism_risk_genes
Caption: (Supplementary Materials 7–9), and miR-92a-3p has the most target ASD risk genes (Table 1, **Supplementary Material 8**)  Click here for additional data file
Genes (16): SLC1A2, SLC7A5, NAV2, SBF1, NACC1, PTCHD1, HRAS, GIGYF1, PDZD4, UNC13A, MNT, SEMA3F, APC, FXN, EEF1A2, SKI

Column: Table_8.xlsx-hsa-miR-93-5p-1221_Validated_target_genes_of_hsa-miR-93-5p_in_miRTarbase
Caption: (Supplementary Materials 7–9), and miR-92a-3p has the most target ASD risk genes (Table 1, **Supplementary Material 8**)  Click here for additional data file
Genes (1212): NONO, RAN, NARS1, YTHDC1, FBXO48, PLS1, ZNF148, RABEP1, RRM2, CSNK1A1, PRRG4, REEP3, EGLN3, KLF11, SND1, ADARB1, NR4A1, LHFPL2, BSCL2, ATP2B1, STX4, NKIRAS1, ZNF780A, TLE3, NRBP1, E2F3, PTGIS, SEMA4B, HIF1AN, TMEM100, ACIN1, NHLRC3, DCAF8, TOPORS, RUNX3, WIPF2, CAPRIN2, APLP2, RBM12B, NUP58, HEG1, WDR53, CKAP2, BTG3, BTN3A2, COX19, DPYSL2, EFCAB11, TMEM67, STK17B, SMAD7, NEK8, KLF10, DNAAF10, FASN, SLC35F6, TRIM8, FAH, ZNF7, FEZ2, ZBTB37, ETF1, MAPK1, PAFAH1B1, ZC3H7A, EREG, RAB10, PRNP, ATP1B3, C6orf62, ZBTB7A, ITGB1, NPNT, SAMTOR, DRAXIN, SUCO, FOXJ3, DMKN, EMC1, MARCHF6, KCNA7, ANKRD33B, MT-ATP6, ATG16L1, TPM4, CFL2, ZNF174, LIX1L, ARHGAP1, UBE2V2, ELAVL1, UBE2Q2, BRMS1L, CYB5A, WDR33, FBXO21, TAF4, ZNF76, DNAJB13, SLC30A1, ANKFY1, TIPE1, PPAN, VTI1A, MSH3, PHLPP2, MYPN, TMEM267, SYNJ2BP, PEA15, HCCS, RPL17-C18orf32, C14orf119, PIWIL2, CAVIN1, KPNA6, ITCH, HSPA4L, TMEM9B, ZNF800, DNAL1, TMEM196, PRIM1, CRY2, MSANTD4, DYRK2, TMOD3, TRAM1, FAM241A, EIF4G2, EEF1A1, TNFRSF21, CYBRD1, AGMAT, SPIB, TLCD3A, GNPTAB, MAD2L1, KIAA0232, ZNF384, MAN2B2, GABBR1, TRAPPC10, JAK1, CBX5, PTGR3, ANKRD13C, PDRG1, ZBTB33, LRPAP1, USP16, ZBTB21, SERF1A, FOXQ1, PTPN4, LRP3, TET3, MAPK9, TWF1, DNM1L, MORC1, MCC, SSX2IP, RPL30, SLC29A2, COIL, ITPA, CENPQ, NAGK, CASP2, SPATA2, H2BC11, FRS2, KLHDC2, SLCO5A1, UBE2J1, ZNF280C, IKZF4, MTPAP, KLHL20, WDR73, SRPK1, AKTIP, MYLK3, TMEM123, ENTPD4, PHC3, TENT5C, TAX1BP1, SAMD9L, SLC30A7, KDM6B, TPK1, TELO2, MYC, CCDC125, ABCA1, VPS50, ZNF264, PHTF2, PDPK1, C1orf50, ELOC, CABLES1, PLXNA1, SHOC2, RAB8B, RUFY2, SP4, NTHL1, ZNF385A, MMP3, PIP4K2A, TGOLN2, PRKACB, LDLR, ARHGAP42, ZYG11A, DCTN1, LPAR2, SRSF2, ZNF180, MYO1F, MAP3K14, KMT2D, BICD2, FNBP1L, FCHO2, SRCAP, C6orf120, RAB3IP, NCAPD2, SPTLC2, NR2F6, UGCG, PFKFB2, SUSD6, UNK, CNKSR3, ZBED1, GIGYF1, PGAM1, ATXN1, DAB2, HK1, ACVR1B, DIS3L, FOXK1, BCL2L11, SH3GLB1, TSKU, NABP1, UBFD1, CCDC71L, TNFAIP1, ZNF706, KLF9, RNF216, TSR1, ZBTB18, SESN1, CD164, GID4, ZNF454, ZC3H12C, GAB1, CD47, PHF6, DNAJC27, HUWE1, SQSTM1, HS3ST1, LGSN, EIF4H, BAG2, SUGP1, MDM2, PDHB, ARL1, ARSJ, SAMD4B, ZBTB41, PDE3B, RTN2, TCF7L2, TUT1, MYO19, RPL14, PPP1R15B, SLC25A46, STAC2, PPP6R3, LRP12, GATA6, POLR1B, REV1, IGF2, PURB, NAA30, SEMA7A, SPOPL, EZH2, ZNF578, ZFP91, LRRD1, SMOC1, PBX3, ZNF426, AP1AR, NUP188, PCID2, ZMYM1, PRXL2A, UNKL, SPRED1, TSG101, TAF6, ACADSB, SENP1, ZNF813, DPP8, ANKS4B, KATNAL1, SORCS2, TM4SF5, STC2, MTMR3, PSMD11, GOLGA1, PRR14L, EGR2, DUSP8, ZNF347, UXS1, YIPF4, CREB1, USP48, FOXA1, FZD9, MAP3K3, ZNF770, BCAS4, KAT2B, M6PR, SAMD12, CLEC12B, FYCO1, TRAF3IP2, DCTN4, LASP1, PGP, CNOT7, SACK1D, STK11, RPRD2, LRRC58, XIAP, RNASEH1, NRIP3, SOWAHC, FOXC1, TCF4, ARL9, POGK, PKMYT1, ESR2, CCNG2, H3C2, OLAH, TNRC6B, METTL8, CAPZA2, BTBD10, RSRP1, HERPUD1, THEM4, CRCP, ZNFX1, TMEM245, WDR37, NPEPPS, RBM20, CBX1, SMG7, RCCD1, XIRP2, MTF1, DDX5, ZRANB1, SLC12A6, HYCC2, DNMT3B, KIAA1191, PLEKHO2, PLEKHA1, CEP72, GINS4, ZNF532, ANKRD29, PPTC7, DDI2, C5orf22, TMEM127, PGM2L1, ATG2A, FAXC, PRUNE2, EIF2B2, PTGER4, MASTL, F2R, EPHA4, DMAC2, GLO1, YOD1, LAMTOR1, U2SURP, C15orf40, SF3B3, KCND3, CNOT12, TADA2B, ARCN1, TXLNA, SERTAD2, SESN2, CCND1, SLC6A4, NFAT5, SYNPO2L, MED13L, MPPE1, RLIM, H4C15, CRISPLD2, EIF2S1, REEP5, CIT, H3C15, MLXIP, GLI3, CROT, FBXO10, FBXO31, PPM1H, ARID4B, APBB2, OSR1, TRAPPC2, MSMO1, ARIH2, POLR3F, USP32, SIKE1, NUP35, NFKBIA, RACGAP1, UBR5, RHEBL1, XBP1, PIK3R2, ISOC1, EEIG1, PRRG1, BAZ2A, CXCL8, AP2A2, LSM3, NOB1, PRICKLE4, KLF6, FEM1A, YY1, MCM5, TRAK1, TNIP3, PLAGL2, WNT2B, IPO5, EPHA7, ELK4, TRIP10, ZNF682, MED21, TAF8, POLR3G, ZNF785, BTF3L4, ATXN7L3B, CAMTA1, FHIP2A, TMEM200C, MGLL, MKRN1, FAF2, KIF23, NUP153, ZBTB4, BMP8B, IRAK4, ZBTB3, TXK, RRAGD, KDM3B, SNX16, UBR1, RAB12, SLC7A11, PPP1R12B, MARK2, CCDC137, HIF1A, ARAP2, BAGE5, RBM41, CAPN15, GPATCH2, E2F5, GNS, RNF44, MFN1, OSTM1, HOOK3, PIGO, DNTTIP2, HECA, QSOX1, UNC45A, F3, SLC19A1, LRIF1, FBXL3, NUGGC, SOD2, TBC1D20, NPM1, KLHL27, TENT4B, KPNA2, SIK1, ICMT, ZMAT3, CHD9, GNB4, SLC1A5, SALL3, VPS53, ATP5F1B, FOXK2, CNOT4, YWHAZ, RAB42, AFF1, SMAD6, PDE4C, PVR, FKBP7, CERCAM, NFIB, BMPR2, SMG6, CTSS, BTN3A1, C9orf40, MICB, RMND5B, BRI3BP, PTGFRN, ZNRF3, MED18, FAM3C, TMEM168, WNK3, CCL5, CCT8, DSPP, NAA50, CDIPT, CLOCK, TMEM167A, MXI1, RPS6KA4, SESN3, FICD, DNAJC10, TNFRSF10B, KCNB1, BBX, ACOT9, SET, MXD1, DNAJB4, MAN1C1, CAP1, POLR2A, C3orf38, SNX9, PDCD4, PRKCB, GNA12, LIMK1, DUSP2, BLOC1S3, XTBD1, PDGFB, GEMIN8, N4BP2L2, SYBU, PANK3, ANKRD50, WEE1, SNAPIN, IP6K1, BHMT2, COQ2, ORAI2, GRSF1, SCAMP5, DPP9, MYO9B, TGFBR2, ACOX1, TTC9, GRB2, CDC37L1, LZIC, CCP110, KMT2B, MIDEAS, MYO1D, GPAM, RNF220, CALCOCO2, KIF6, NUAK1, SOX4, ZBTB5, OXR1, OTUD4, AGO1, ANG, TIMM17A, SERF1B, CBX3, PXYLP1, GAK, BTBD7, CCDC88C, AKAP11, TMBIM6, ADAT2, UQCRC1, ATL3, RNF145, KLRD1, GPR183, MAP7, ASB16, NPAT, RRN3, ATAD2, RPF2, ARHGEF7, RABGAP1L, CBX8, NUDT3, MYLIP, DENND11, HLA-F, GAPDH, RESF1, ERAP1, EAPP, HMGB2, SLC25A44, STX16, CHIC1, ORMDL3, TENT4A, CLIP4, KLHL36, ZNF786, COX6B1, UBE2L3, NBL1, RAB30, STK11IP, DENND5B, CEP97, MLLT6, LAPTM4A, PPP3R1, SLC35F5, CPPED1, ADAR, NR2C2AP, TUSC2, ANAPC5, RHOC, ZBTB25, MED16, SOCS7, SERINC1, WASL, CD28, TRPC4AP, GPR157, SH3BP5, TMEM138, CEP57, POLM, XYLT2, RNF19B, ANKH, POFUT1, ITGA2, NBEAL2, STX6, ZNF354B, SGMS1, LNPK, EIF5A2, TP53INP1, ZIC5, CADM2, HMBOX1, NUP205, SASH1, AAK1, GNAS, RPA2, HMGB1, DUSP18, E2F2, LIMA1, PCMTD1, C2orf69, MELK, ANKIB1, RPL27, HNRNPR, KMT5B, AGFG2, MIXL1, DCPH1, PRKCI, CMPK1, PHF10, B2M, FHDC1, SLC25A33, H2BC5, KLF3, CXorf38, ACBD5, ANKRD12, WDR89, TMEM38A, DVL3, RAB5B, ZNF217, LYSMD3, CCDC198, CERS2, HIP1, UPF1, ISCA2, FJX1, RNF115, USP28, DORIP1, SAMD8, NME6, NR2C2, SOCS5, JUN, SEC23IP, ZFYVE26, GPR137B, TGFB1, GPR155, TRIM37, ZBTB9, FOXO3, BMP2, GOLGA2, GRPEL2, PARD3, PTP4A1, SP2, ZNF652, ATP6V0E1, LATS2, TBL1XR1, NPAS2, RMDN3, GTF2H3, UBE2M, BTN3A3, PNPLA4, F2RL3, NR3C1, GNB5, SMAD5, FMNL3, PTPDC1, TYW5, KLB, CHURC1, TMX3, POLR3A, YWHAQ, CREBRF, RRAS2, MAP3K4, SERF2, PFKP, PXK, ZSWIM1, REST, UBOX5, HOOK1, PCLAF, ADD1, TXNIP, CYLD, NUFIP2, ACTR2, WDR1, LLPH, RANGAP1, IBA57, MIDN, FEM1B, PHAF1, SLC2A4, ASF1A, SGTB, RFXAP, CAMK2N2, FKBP14, ACAP2, NUBP1, FOXJ2, MIMS1, RORA, ZCCHC14, SREK1IP1, VLDLR, SNAP47, GRAMD1A, LIAS, LYST, SCAMP2, NIPA1, SEC23A, KCNMB1, BIRC5, RB1, CAV2, TRAPPC14, PNRC1, MLLT1, PEAK1, VAMP7, MYH9, RFXANK, MAPRE3, RND3, PI4KA, TLR7, EIF4A2, HDDC2, CCDC6, MTRFR, SACS, PTEN, DCTN6, KIAA0513, F2RL1, KCNJ8, GDF11, FMNL2, MANEAL, ZNF665, WDR26, ABI2, ATG2B, BZW1, PLEKHM1, TMEM64, PKNOX1, CDC16, ZNF681, SH3BP4, ACSL4, RPL7A, TBCC, GRK7, CLIC4, ITGB8, E2F1, MPG, H2AC25, UBXN2A, FBXL7, ZMIZ1, TNKS2, ABCG8, PPP6C, SKI, DSTYK, NACC2, ISY1, CEP104, WWC1, FAM89A, FAM117B, RIF1, SLC9A6, GBF1, ITPKB, MOSMO, C17orf75, RYBP, ICAM1, WIZ, PBXIP1, HAS2, CHSY1, AGO3, SEC16A, CPOX, VDAC1, LOXL1, NFATC2IP, PMAIP1, DNAJB9, ICA1L, POFUT3, BNIP2, NETO2, ZNF70, TMEM242, MTSS2, ERGIC2, HDGF, INPP5F, DYNC1LI2, MCL1, HYPK, LPGAT1, C18orf32, UBE3B, GPRIN3, GATAD1, PARD6B, PIP4K2C, SGPL1, MAP3K2, SPTBN1, ZNF280B, FRMD6, USP21, VMA21, SH3PXD2A, NUP98, MFSD8, ZNF514, CRELD2, RPL17, NDEL1, PURA, UBAP2L, EXO5, ZNF107, ZNF417, FAHD1, SLC22A23, GRK3, VPS13C, ABHD18, UBN1, NCOA3, AKR7A2, ZDHHC20, EPS15L1, SLC28A1, SLK, NBPF15, CCDC47, MZT1, PCNX2, ZNF202, GPS1, POLE, SSH2, TOLLIP, BTG2, DEGS1, CYCS, ZNF597, ANKRD52, DDX46, TRIM32, KRT10, RBM23, MAK16, SLC16A9, ASB1, LDHD, A1CF, ZIC2, PTGES3, TANC1, CDKN1A, MAPKAPK5, SLC4A7, RFC3, LUZP1, SKIL, DCBLD2, CRK, TNRC6A, ARHGAP12, SLAIN2, PRPF8, NIN, ZFYVE21, KLHL28, MORF4L1, ELAC2, WAC, ZBTB6, MICALL1, LUZP2, GTF2H2C, ZNF12, FXYD5, ARPC2, RAPGEF4, MYO1E, ZNF35, RFK, ICAM4, CCDC30, ULK1, CSNK1G1, TTPAL, FAAP24, PRKAR1A, ERLIN2, CTC1, LY6G5B, KIFBP, GTF2IRD2, DNAJC28, ARHGAP32, ZNF805, FIGNL1, KCNK6, MRPS10, USP3, NSD2, RPL9, PBRM1, BKGD, REV3L, ATAT1, RPS6KA5, RGMB, MINK1, RPS27A, IQSEC1, SPCS1, CNOT6L, DAPK3, MECP2, HPS1, GTF2IRD2B, ORAI1, MED12L, EEA1, FEM1C, MFN2, PFAS, ENPP5, DHODH, TRIOBP, PLRG1, CDHR1, SANBR, HBP1, ZNF93, CDIN1, RUNDC1, ELAVL2, CAV1, EMSY, ZFYVE9, TYSND1, ARHGAP35, LAMC1, HNRNPM, KLHL15, AP1G1, HAUS8, TPRG1L, FOXRED2, WSB1, VAT1, CMTR2, N4BP1, PKD2, MOB1A, STAT3, DDX39B, SON, SCD, PAPOLA, UBE2O, TMEM131L, PPP6R2, IFNAR1, TMEM134, ZNF446, GRID2IP, H1-0, RAP2C, PSMD4, HSPA8, SFXN5, DCTN5, PITPNA, MED17, EFCAB14, PCBP2, BCL2L2, PDZD11, IRF1, POLQ, PYGL, OCRL, ABHD2, NIBAN1, HARS1, UBC, CCSER2, QKI, TSN, MAP3K13, QRFPR, IER3, DNAJB6, PAK6, RAB11FIP1, CRTC3, CD46, ABHD15, ZNF143, IFNAR2, RBBP7, ATG14, ACER2, CPS1, HMGB3, ENTPD7, APOH, TFAM, RAB22A, TSPAN6, SMIM13, GPN3, HOXD11, SNTB2, RNF34, DZIP3, ARHGEF18, MFSD2A, PRPF4, GBP3, VCPKMT, CCL1, MAVS, LAPTM4B, OCIAD1, PPP1R3B, SMAD4, NUP107, RMND1, FBXL5, CLN8, CEP43, LEPROT, STYX, ALDH9A1, TRIM65, MICOS10-NBL1, VPS26A, MTMR9, EZH1, VEGFA, MKNK2, GPR137C, CSDE1, DDHD1, TBC1D17, GABPB1, CHAF1A, SLC5A3, CPT1A, CEP170

Column: Table_8.xlsx-hsa-miR-93-5p-90_Autism_risk_genes
Caption: (Supplementary Materials 7–9), and miR-92a-3p has the most target ASD risk genes (Table 1, **Supplementary Material 8**)  Click here for additional data file
Genes (90): PAFAH1B1, TET3, WDR26, DVL3, KCNB1, TRIM32, KDM6B, AGO3, EGR2, KAT2B, SON, TCF4, DCTN5, ZMIZ1, CSNK1G1, SET, SPTBN1, SMG6, CLN8, TMEM134, NUAK1, TSN, HUWE1, ARHGAP32, HNRNPR, PTEN, GIGYF1, OCRL, UBR5, KIAA0232, TCF7L2, MTF1, YY1, GRID2IP, MED12L, DPYSL2, EMSY, GLO1, ADARB1, NFIB, PRKCB, SASH1, SMAD4, TNRC6B, PRUNE2, KMT5B, MYO9B, SND1, TBL1XR1, WNK3, VLDLR, ESR2, MYH9, MAPK1, CAMTA1, CCDC88C, SRCAP, SYBU, MED13L, RLIM, UBE3B, RAPGEF4, CADM2, NSD2, DNM1L, CSDE1, NPAS2, PIK3R2, REEP3, NIPA1, SIK1, ELAVL2, LDLR, KCND3, LNPK, MCC, GNAS, ZFYVE26, SLC9A6, TAF6, MECP2, RORA, WAC, AGO1, KATNAL1, SKI, MYO1E, UBR1, KDM3B, POLR3A

Column: Table_4.xlsx-1023_autism_risk_genes_in_SFARI-gene-symbol
Caption: compared whether targets of the differentially expressed miRNAs are enriched for ASD risk genes (**Supplementary Material 4**)  Click here for additional data file
Genes (1016): CACNA1B, UPF2, PCDHA13, NFE2L3, AKAP9, KRR1, FAN1, CHRM3, LRRC4C, SETD5, LZTS2, DYDC2, IRF2BPL, NLGN4Y, CCNG1, ERBIN, DAGLA, ZFYVE26, SGSH, KDM5B, MYT1L, MYO5A, NRCAM, MYO1E, KCNQ3, ADSL, DLGAP2, CACNA1I, PHF21A, STAG1, CDH22, SMARCA4, KCNMA1, TNRC6B, AMT, SAE1, DLG2, EXOC6, SCAF4, CHD2, CSNK1G1, NR3C2, MAP1A, TSLIG3C, GRM7, DPP6, CACNA1G, RNF25, BCKDK, SLC45A1, ARHGAP5, WDR26, PCDH9, EIF3G, SHANK1, CSMD1, CACNA1C, EN2, APBA2, CNTN6, HTR3A, PCDHA12, SLC22A9, CDON, MED13L, ZNF18, PPP1R9B, DNAH10, JMJD1C, DDX23, KIF5C, RIMS1, MIB1, TRIO, H2BC11, SPEN, MBD4, ESRRB, CYP27A1, CHD1, PCDHA10, CADM1, EEF1A2, PIK3R2, OPHN1, HECW2, LRFN2, ETFB, STK39, AHNAK, KIZ, RHOXF1, PRKD2, SIN3B, PHF3, CD38, SLC25A39, PCDHA8, NR2F1, TSPAN7, EGR3, TTI2, POMGNT1, SASH1, LNPK, GALNT2, ADORA3, MET, TAOK1, TRIM32, SCN2A, PCDHAC1, ASXL3, DOCK4, P2RX5, RIMS2, KCTD13, PTPN11, COL28A1, SLC7A5, ATRX, HEPACAM, POLR3A, DPYSL2, MCM6, NR4A2, AGAP1, LEP, GRIA2, ALDH1A3, NOVA2, SCN9A, CD276, KAT6A, KANK1, TSPAN4, ST8SIA2, ADK, DIPK2A, MKX, PHIP, FABP5, CNOT3, GPC6, TM4SF19, PIK3CG, GABRB2, MDGA2, NPAS2, HNRNPD, CREBBP, DMXL2, ZBTB20, DIP2C, SPTBN1, NCOA1, YWHAE, CX3CR1, SNTG2, AHI1, CNGB3, ELP4, SCN1A, CACNA1D, PHF2, PAK2, XRCC6, USP9Y, CHD7, DCC, KDM5A, NRP2, SYN2, EPC2, ERMN, FBRSL1, SETDB1, SLC7A7, BTRC, SYBU, STX1A, AGO2, CEP135, MTOR, VIL1, UNC13A, CNTNAP4, BICRA, CLASP1, SYNE1, TRPC6, DPYSL3, GRIP1, NIPA1, ALG6, BIRC6, HIVEP2, PITX1, ZNF517, CORO1A, PPP3CA, ASH1L, IL1R2, SEZ6L2, DMPK, P4HA2, SMARCC2, SMC3, DUSP15, SBF1, CIC, ZNF827, NAV2, ZMYM2, SETD2, TRAPPC2L, LRRC1, CTNNA3, BRINP3, ANK3, TRPM1, TMLHE, SOX5, FBXO11, MUC12, TBX1, SET, METTL26, ODAD4, HOXA1, PCDHA9, KNG1, CECR2, SHANK3, PAPOLG, EHMT1, HNRNPK, SRPRA, OFD1, VSIG4, NFIA, LDB1, GRIK2, MBD1, AGO1, ATP6V0A2, CPZ, APH1A, MECP2, KIRREL3, GRID2IP, NTNG1, TOP3B, TBL1XR1, OR1C1, SDC2, FRK, EXOC3, PPFIA1, PCDHA7, LIN7B, TBC1D31, PRKAR1B, ZNF626, PDK2, PARD3B, RFX4, PEX7, PAFAH1B2, VDR, TET3, DPYD, EIF4G1, GRIN2B, KIF13B, MED12L, SLC6A4, PACS2, GPD2, PER2, OXT, DRD3, CLCN4, LRFN5, CHD8, EBF3, PHF8, RLIM, MYLK, POT1, CACNB1, TRAPPC9, GLRA2, KCNJ15, CYP11B1, ASB14, PCDH11X, POU3F3, RERE, INPP1, NCKAP5, MYO16, PAH, DPP4, C4B, RSRC1, EMSY, SYAP1, CDH9, SLC22A15, UBE2H, CNTN4, CLIP2, RAPGEF4, CNR1, KMT2E, PPP2CA, DEAF1, DHX30, NUP155, GTF2I, TBCK, TAF1C, KMT5B, PTPRB, PRPF39, TCF20, SLC25A12, PRODH, CDH11, EFR3A, KMT2A, WNT1, TSC2, TET2, PHB1, DPP10, PLXNA4, ICA1, TAF1, TRAPPC6B, BRCA2, FGF14, NTRK2, LRRC4, ZBTB16, PTGS2, SYT1, PCCA, PPP5C, ARHGAP32, ILF2, TEK, AP2S1, KIF1A, HLA-G, BAZ2B, HNRNPU, NCOR1, CACNA1E, RIMS3, HSD11B1, SLC27A4, C12orf57, KDM1B, RASSF5, HERC2, SLC1A2, SRCAP, GALNT13, SORCS3, CCSER1, HLA-B, TRIM23, CIB2, SND1, SAMD11, CACNA1H, GPHN, TERF2, NCAPH2, SATB1, GABRB3, ZNF292, AHDC1, TRIM33, SON, USH2A, MAOB, HUWE1, NRXN2, BTAF1, NIPA2, ANXA1, ZNF804A, MYO5C, EIF4E, DDHD2, SLC6A1, PPP2R1B, RBFOX1, ATP1A1, ATP2B2, KAT6B, PCDHA4, NUP133, CLTCL1, CHKB, PCDHAC2, ALDH5A1, TAF6, UBR1, PAX5, HNRNPUL2, BBS4, MEF2C, BST1, HNRNPF, ARX, KATNAL1, MAGEL2, INTS6, RNF135, EPHB2, TCF4, ADCY3, LAMB1, SF3B1, KAT2B, RAI1, NUDCD2, ARHGEF10, SYNCRIP, SOD1, MED13, HRAS, AVPR1B, CAMK4, JARID2, PLXNB1, AMPD1, INTS1, LMX1B, LILRB2, GABBR2, DRD1, PRR12, CC2D1A, TBC1D23, MAOA, SLC9A9, ZNF774, SERPINE1, DNMT3A, NINL, GRIK3, ENPP1, MFRP, DMD, TMEM134, KHDRBS2, GATM, FGF13, MACROD2, CAMK2A, SNAP25, CAPRIN1, SLC24A2, NUAK1, WWOX, DLGAP1, SATB2, PCDHA2, CA6, HDAC4, ANK2, DISC1, UNC80, ELAVL3, WWP1, POLA2, PPM1D, SHOX, GNB1L, GNAS, GALNT14, LZTR1, ZNF385B, MRTFB, SUPT16H, RGS7, SIN3A, NSD2, SLC35B1, UNC79, DHCR7, CTTNBP2, PRICKLE2, SIK1, FCRL6, CTNND2, CEP290, ATP1A3, FGFR1, SLC6A3, PHF12, SGSM3, OXTR, GRIN2A, HNRNPR, GIGYF1, CDH10, NSMCE3, KRT26, ELP2, OCRL, SLC6A8, USP9X, MSX2, FBN1, CGNL1, FRG1, APBB1, NRXN3, CTCF, PLAUR, TNS2, HLA-A, SRGAP3, NCKAP1, WDFY3, HCFC1, DRD2, BRD4, NXF1, CPEB4, DLG4, RPS6KA3, SYCE1, ZMIZ1, OTX1, HTR1B, BCAS1, RANBP17, ADSS2, CSNK2A1, GUCY1A2, RPS6KA2, SPAST, ADA, FXN, PRKCA, C15orf62, NLGN2, SSRP1, DDC, RAB43, CHRNB3, DLG1, ST7, RBM27, TRRAP, SETD1B, EXT1, CMIP, ARHGAP11B, SCN8A, NEXMIF, USP45, SLC7A3, OR52M1, RFX7, GSTM1, KIAA0232, SETBP1, AGMO, TMEM39B, HMGN1, CNTN3, THRA, HECTD4, HIVEP3, AR, RNF38, NLGN1, NEO1, MEGF11, PIK3CA, SLC25A27, ITPR1, DYNC1H1, FRMPD4, CCT4, KDM4C, BCL11A, CCDC91, NAALADL2, GPC4, CHMP1A, LRP1, MSANTD2, NAA15, SNX14, CARD11, FOXG1, RAD21, PXDN, GALNT10, DST, MUC4, CMPK2, TBL1X, CSDE1, DMWD, KCNC1, ABCA7, RIT2, ACTB, MSL3, CEP41, GABRG3, CADPS, OR2T10, VPS13B, MYH10, CSNK2B, CTNNB1, PCDHA5, GAS2, ZC3H4, KDM3B, DLL1, TTN, FMR1, SLCO1B3, WASF1, PLN, BCORL1, AZGP1, SCFD2, PHRF1, CDC42BPB, RORB, SLC1A1, SMC1A, HTR3C, CACNA1F, LDLR, TSPAN17, CELF6, NIPBL, RORA, SH3RF3, KCNQ2, RAB2A, MSRA, CNKSR2, ADCY5, GNAI1, TSC1, PDCD1, YY1, AUTS2, SMURF1, RPL10, AGBL4, ACY1, CASK, HLA-DRB1, ITSN1, KCNB1, SLITRK5, EXOC6B, TM9SF4, UIMC1, RAC1, CUX1, RHEB, ACTL6B, KCND3, ADRB2, MNT, GLIS1, GRM5, CNTNAP3, PTBP2, DNAH17, CNTN5, KATNAL2, CDH8, PNPLA7, ASAP2, ERG, MEGF10, ZSWIM6, CLN8, PCDHA3, ACE, PDE1C, CHRNA7, MCPH1, DNER, DEPDC5, DOLK, GRIK4, YEATS2, ARID2, UBN2, PON1, DLX6, TUBGCP5, VEZF1, PTCHD1, GRID2, TDO2, ASMT, UNC5D, HOMER1, HLA-DPB1, HDLBP, KCNK7, ADNP, THBS1, PACS1, CPT2, PYHIN1, TAOK2, ANKRD17, CTNNA2, LRP2, BICDL1, AGO4, UBE3C, YWHAG, CACNA2D1, MEIS2, IQGAP3, TBX22, PCM1, GDA, PHF7, ESR2, IGF1, DDX3X, NTRK1, CAPN12, MAPT, SMG6, CNTNAP2, SYT17, KCND2, USP15, BRAF, SCN4A, ARNT2, DNAH3, CASZ1, MSR1, MTHFR, AGTR2, CDH13, PLXNA3, ADORA2A, AVPR1A, NF1, MTF1, SETD1A, CDKL5, FBXO33, RAB11FIP5, PRKN, SCP2, DOCK1, DYDC1, ZNF548, BRSK2, DAPP1, DLX2, KDM5C, CACNA1A, NACC1, EXOC5, CDK19, GRIN1, ASTN2, SMAD4, TANC2, GALNT8, CUX2, KDM4B, TRIP12, UBE3A, TPO, KDM6A, PREX1, CIMAP1D, PCDH19, CCIN, DYRK1A, CDK13, SYN1, NFIX, IL1RAPL1, NLGN3, TECTA, ELAVL2, CUL3, CELF4, EP400, GLO1, MBD3, PPP1R1B, NLGN4X, AGO3, PAK1, ROBO2, HNRNPH2, PTK7, DOCK8, ELOVL2, VAMP2, SLC4A10, SPP2, GABRA3, ABAT, SNX5, GGNBP2, SYNGAP1, CD99L2, IL1RAPL2, ACTN4, SYP, CADPS2, NTRK3, PSD3, RAB39B, KMT2C, SMARCA2, CSNK1E, UBR5, SKI, VASH1, PEBP4, SYNJ1, ANKS1B, ATP10A, GRIA1, GPR37, ZWILCH, KANSL1, CHM, CCNK, CADM2, PRKD1, KCNJ10, TFB2M, KLF16, LRBA, KCNS3, MBD6, HCN1, FOXP2, KDM6B, CUL7, DIP2A, CDK8, XPC, LEO1, FABP4, KIAA1586, USP7, GRIK5, CNOT1, STXBP5, KPTN, FAM47A, SLC38A10, PTEN, CACNA2D3, PER1, FGA, GRID1, SHANK2, SPARCL1, PCCB, STYK1, PBX1, ABCA10, DSCAM, GIGYF2, AFF2, TLK2, NFIB, VWA7, TRAF7, MAPK3, MARK1, TERB2, POMT1, STXBP1, NEGR1, DENR, HS3ST5, PRKCB, PCDHA1, ARID1B, RALA, LAS1L, NSD1, RALGAPB, HYDIN, MCM4, XPO1, DDX53, PLCD4, FEZF2, RFX3, CACNB2, NKX2-2, FHIT, PATJ, NXPH1, PCDH10, ANKRD11, NBEA, DLX3, PCDHA6, ZNF713, DIXDC1, PCDH15, NTNG2, ACHE, MBD5, PPP2R5D, TM4SF20, MYH4, CHD3, PRKDC, BRWD3, CNTNAP5, UPF3B, CHAMP1, TSPOAP1, GPR85, SETDB2, MYH9, OTUD7A, MYO9B, PJA1, EP300, GPX1, QRICH1, PTPRC, PAX6, SRSF11, ZNF559, CYFIP1, EPPK1, IQSEC2, AP1S2, TBR1, DPP3, IMMP2L, NR1D1, TBC1D5, GFAP, HDAC8, NRXN1, ZMYND8, POGZ, ITGB3, OR2M4, CYLC2, PRUNE2, SLC12A5, SOX6, ARHGEF9, ZNF462, SLC9A6, WAC, SLC29A4, TCF7L2, DVL3, CCDC88C, MEMO1, ZC3H11A, TSHZ3, LAMA1, NDUFA5, DLGAP3, MBOAT7, GABRA4, REEP3, FAT1, PCDHA11, ZMYND11, WNK3, RAD21L1, YTHDC2, ASPM, PRICKLE1, FBXO40, ABCA13, MYOCD, CAMK2B, RELN, SEMA5A, PSMD12, FOXP1, MLANA, PTPRT, WDFY4, KIF14, AGAP2, AGAP5, PLCB1

Column: Table_4.xlsx-1023_autism_risk_genes_in_SFARI-ensembl-id
Caption: compared whether targets of the differentially expressed miRNAs are enriched for ASD risk genes (**Supplementary Material 4**)  Click here for additional data file
Genes (1007): FHIT, CUL7, STX1A, ATP6V0A2, LRRC4, SLCO1B3, KDM4B, IQSEC2, CNR1, POU3F3, EMSY, WNK3, MBD4, SCN2A, SNX14, GNAI1, ZBTB16, EEF1A2, TM9SF4, SLITRK5, DLX6, TAOK2, SPEN, PHB1, ARX, UNC13A, NCOA1, SND1, BBS4, WNT1, SYT17, SCN4A, ETFB, NTRK1, CNOT1, HDLBP, PJA1, TTN, DDC, SPP2, TTI2, SLC45A1, CADM2, MTF1, KCNS3, SLC25A27, TMEM134, ARHGEF10, KCNC1, EXOC6, CNTNAP2, ANXA1, AGAP5, ZC3H11A, GALNT2, CNOT3, CSMD1, NSMCE3, ADORA2A, BRSK2, MEMO1, AGAP1, ATRX, CA6, TRAPPC9, NTNG1, SOX5, CD99L2, LRBA, CDH22, WAC, CDKL5, GLIS1, ROBO2, BICRA, RAB2A, HRAS, CNTNAP3, SLC7A5, WDFY4, NIPA1, ZSWIM6, ANKS1B, ASTN2, YY1, CREBBP, GPC6, TBR1, UNC79, TECTA, MAOB, ZNF804A, RIT2, AGBL4, C4B, OTUD7A, PCDH19, MAGEL2, SOD1, TRIM33, GABRG3, ZMYM2, SNAP25, PER2, WWP1, PRKAR1B, CADM1, SLC27A4, SF3B1, AGMO, TDO2, CHD8, ERMN, DLGAP1, PRKDC, EHMT1, HIVEP2, DPP3, PHF2, MSL3, CEP41, EPPK1, STXBP5, BCORL1, OXT, PON1, PCDHA1, USP9Y, LDLR, NRXN2, SLC22A15, CMIP, PTCHD1, PRICKLE1, ELP2, CDON, NCKAP1, GIGYF1, HOXA1, RFX7, JMJD1C, AP1S2, GPR37, NACC1, PAK1, KATNAL2, PNPLA7, SYT1, DPYSL3, DPP10, ERG, HNRNPU, CHD7, SDC2, RSRC1, SLC6A1, ATP2B2, DVL3, SETD5, IL1RAPL2, SATB2, FBXO11, MAP1A, EPHB2, COL28A1, PARD3B, TAF6, ARNT2, SLC7A7, TRAPPC2L, TSPOAP1, LRFN5, KRT26, RPS6KA2, ACTL6B, KCNJ15, KNG1, VWA7, CUX2, DDX3X, WDFY3, DLGAP3, DYDC2, PCDH11X, SYNCRIP, GRIK4, SHANK1, ODAD4, PTPRT, HS3ST5, SMG6, NXF1, NLGN3, CLCN4, DPP4, AVPR1B, TSPAN7, FBN1, MYO1E, CNTN4, NCAPH2, GABBR2, CCNG1, FAN1, GABRA3, PRKD2, SLC6A3, BCKDK, CTCF, CLASP1, CYFIP1, ASB14, SRGAP3, PHF12, MYOCD, TM4SF20, OXTR, PRKCB, AGAP2, DHCR7, FOXG1, CCDC91, GNAS, LZTR1, TCF4, MYH4, DRD2, PCDHA9, SEMA5A, NCOR1, PPP2R1B, RNF25, GTF2I, TMEM39B, SPARCL1, RAPGEF4, RBFOX1, SLC35B1, RIMS1, SRPRA, SNTG2, DOCK1, PPP1R1B, LILRB2, CARD11, MED13L, PSMD12, OTX1, FBXO40, INTS6, MBD3, POLA2, RNF38, SETD2, MFRP, NDUFA5, CACNA1G, PCDHAC1, NFIA, HLA-A, ASPM, NEO1, CLIP2, NLGN2, TAOK1, KCNMA1, RAB39B, KDM5A, NIPBL, PCDHA10, UBE2H, DNAH10, PHIP, TBC1D23, DISC1, ZNF548, XRCC6, PTK7, SPAST, RPL10, CNGB3, KDM6A, ITSN1, ALDH5A1, UIMC1, DPP6, LIN7B, HNRNPK, PPFIA1, MYO16, PIK3CG, AHI1, PCDHA6, CACNA1B, UPF2, ACTN4, PCDHA2, DUSP15, PIK3CA, CDH10, DIPK2A, RPS6KA3, AHNAK, PHF7, SMURF1, P4HA2, RAI1, CUL3, MYO5C, PTPRC, KMT2E, CACNA1A, DNER, CDH8, SIK1, TBX1, HNRNPR, PDK2, TSC2, PCDHA3, DPYD, CDK19, NR1D1, CNTNAP5, TRIP12, PPP1R9B, PTPRB, TSHZ3, NR4A2, RGS7, IL1RAPL1, TMLHE, DNMT3A, PRKD1, TAF1C, MKX, ZNF827, PAPOLG, REEP3, USP45, PCM1, KCNJ10, POLR3A, KPTN, PHF21A, NUAK1, SLC7A3, MAPK3, ASAP2, CACNA1C, ZBTB20, KCND2, PRKCA, ASH1L, DRD1, MED12L, CPZ, UBR1, PDCD1, GATM, BAZ2B, SYNE1, SLC38A10, CELF4, RFX3, JARID2, HTR3A, PITX1, HLA-B, ZNF462, KIAA1586, ZNF517, KMT2A, GABRA4, CNTN6, NLGN4Y, CACNB1, DYRK1A, ITGB3, PCDHA12, SLC1A2, CACNA1E, STAG1, TBCK, TNRC6B, KMT2C, GRIN2A, SETDB1, AKAP9, GALNT13, SBF1, CHRNB3, FBRSL1, PRICKLE2, C15orf62, SLC25A12, ACE, VASH1, NEXMIF, USP7, APBB1, ZFYVE26, CUX1, SON, FOXP1, CYP11B1, OR2T10, INTS1, NFIX, SCN8A, DMD, CHM, SORCS3, CECR2, PRR12, SSRP1, TFB2M, TET3, HLA-G, SETBP1, AVPR1A, MUC12, OPHN1, RAB43, KIF14, ELAVL3, CHD2, NOVA2, DEAF1, EXT1, DSCAM, CHD1, KCNK7, TCF20, ANK2, KDM4C, DYDC1, MAOA, NBEA, PATJ, KDM5B, LEP, GABRB3, MLANA, PLCB1, PIK3R2, KATNAL1, EXOC3, PRPF39, ERBIN, YWHAE, SH3RF3, PTPN11, SLC29A4, KIF1A, RHEB, TRAF7, SLC6A8, HYDIN, MBOAT7, EN2, EXOC5, PDE1C, SLC6A4, TBC1D31, CACNA1F, TRAPPC6B, CAMK4, SAE1, DAGLA, CTTNBP2, TSPAN4, KAT6B, SETDB2, GPD2, GFAP, PSD3, ADNP, OR2M4, TPO, STYK1, KCTD13, PHF3, MSRA, MCM4, MYT1L, BCAS1, MAPT, ASXL3, GPR85, GRIP1, SCFD2, TOP3B, LDB1, SHANK3, GRM7, PLXNB1, RBM27, CADPS2, PCDHA4, ANKRD17, MED13, RIMS2, USP15, KIF5C, SMARCC2, SLC22A9, CACNA2D3, DST, RAB11FIP5, KANK1, MECP2, SLC9A6, CIMAP1D, CYP27A1, PYHIN1, RELN, KIRREL3, POMT1, CDK13, ABCA13, SYAP1, GALNT14, NF1, SHOX, GPC4, TLK2, DIP2A, NRXN1, FCRL6, NAALADL2, MYLK, SYN2, BICDL1, NTRK2, ELOVL2, CORO1A, DMWD, PCCA, SYBU, IL1R2, CSNK1G1, GRID2IP, SCAF4, CCT4, ASMT, RAD21L1, CSNK2A1, SEZ6L2, UBE3C, GSTM1, CSNK2B, GDA, TRPC6, MYO9B, ARID1B, CEP290, NTNG2, GRIA1, KCNQ2, NPAS2, ALG6, CACNA1I, ACY1, CIC, PACS1, DDHD2, CCDC88C, TBC1D5, THBS1, PLN, BTRC, ANKRD11, NR2F1, EIF4G1, CD276, DMXL2, CACNA1D, MARK1, PCDHA7, TSPAN17, CTNNA3, TSLIG3C, ZMYND8, BCL11A, HDAC8, CSDE1, GABRB2, TNS2, APH1A, GLO1, CC2D1A, HCFC1, MTHFR, TBL1XR1, PCDHA8, AHDC1, ELP4, CPEB4, FGF13, TSC1, LRRC4C, PCDHAC2, CDH9, NKX2-2, MBD6, MSR1, ICA1, PEX7, KDM6B, SYP, KANSL1, MEIS2, NSD2, CNTN5, ELAVL2, ARHGEF9, DOLK, PCDH15, PTEN, ESRRB, KDM1B, FGFR1, ILF2, SATB1, CAMK2A, SLC4A10, CDK8, PTBP2, KAT2B, USP9X, GALNT8, SCN1A, GRIK3, DLX2, FAM47A, ANK3, CPT2, DHX30, SETD1B, CHRNA7, TRIO, EP400, HTR3C, DLG4, ST7, WWOX, STXBP1, MTOR, MBD1, TERF2, CTNND2, IRF2BPL, KCND3, POT1, PTGS2, GRIK5, FAT1, PCCB, YEATS2, EPC2, SLC9A9, SUPT16H, PEBP4, SMC1A, SYN1, PCDHA11, ADRB2, AZGP1, MCPH1, CACNA2D1, SRSF11, WASF1, PBX1, MYO5A, PAX6, CDH13, CHRM3, ARHGAP32, SET, CHAMP1, PAH, RERE, ARHGAP5, HERC2, DLL1, HNRNPD, HNRNPH2, PLXNA3, SMARCA4, TERB2, THRA, BRD4, SOX6, EP300, PCDHA13, CSNK1E, PXDN, TCF7L2, FRG1, VSIG4, YTHDC2, HLA-DPB1, CTNNB1, HEPACAM, PREX1, CHD3, LEO1, GRM5, TBL1X, TRRAP, OCRL, CAMK2B, NINL, RORB, ZNF713, CASZ1, MYH9, RAC1, MEF2C, XPC, CDC42BPB, OR52M1, NUP133, PCDH9, LRP2, DENR, HECTD4, ATP1A1, TBX22, DLG2, CELF6, FMR1, EXOC6B, PPP2R5D, CCNK, CLTCL1, KCNB1, VIL1, AGO3, DRD3, KIF13B, NCKAP5, HIVEP3, SYCE1, NLGN4X, RLIM, AGTR2, HNRNPF, VPS13B, ZNF774, DMPK, CHKB, ENPP1, P2RX5, MBD5, NTRK3, DNAH3, CDH11, DCC, FRK, GAS2, HCN1, RIMS3, HUWE1, PRUNE2, VAMP2, SMAD4, AUTS2, IQGAP3, SLC24A2, TANC2, GPHN, OR1C1, ADK, PHRF1, KDM3B, SASH1, SYNJ1, DNAH17, KIZ, GLRA2, SKI, NXPH1, DDX23, CASK, SGSH, HOMER1, TRIM32, CX3CR1, EGR3, GALNT10, PLXNA4, MRTFB, IMMP2L, AP2S1, LAMB1, KAT6A, NLGN1, USH2A, PAX5, VEZF1, C12orf57, NFIB, XPO1, ARID2, NAV2, ABCA10, ITPR1, FBXO33, CCSER1, YWHAG, NSD1, FABP4, TM4SF19, PACS2, NIPA2, MCM6, CTNNA2, NEGR1, CAPN12, UNC80, LZTS2, GIGYF2, KDM5C, PLAUR, ZNF559, RALGAPB, DDX53, NRP2, TUBGCP5, UBR5, SGSM3, MACROD2, EFR3A, NUP155, PAK2, BST1, APBA2, CYLC2, NUDCD2, LRRC1, DIP2C, RFX4, FRMPD4, AGO1, CGNL1, HLA-DRB1, PHF8, FABP5, UBE3A, FEZF2, EIF3G, DPYSL2, SCN9A, ST8SIA2, RORA, PPP5C, NR3C2, DAPP1, ZMYND11, KMT5B, DLGAP2, LRFN2, SLC1A1, BRCA2, CD38, CIB2, TRIM23, GRID1, ABCA7, SERPINE1, CNTN3, GUCY1A2, HSD11B1, OFD1, CLN8, PLCD4, CAPRIN1, SAMD11, CADPS, UBN2, SIN3B, HMGN1, UNC5D, LRP1, CEP135, BTAF1, GGNBP2, GRIN1, BRINP3, PPP2CA, BRAF, RAD21, NFE2L3, SETD1A, ZNF626, KRR1, SMARCA2, SMC3, BRWD3, FGF14, ZNF18, ABAT, KCNQ3, UPF3B, LNPK, AGO2, ESR2, ADCY3, SLC25A39, RALA, ZMIZ1, FGA, ZNF385B, SLC12A5, ACHE, MIB1, PAFAH1B2, IGF1, MSANTD2, TEK, SPTBN1, RHOXF1, KLF16, SNX5, ZWILCH, ADCY5, DLX3, SHANK2, HTR1B, MEGF11, METTL26, NRCAM, CHMP1A, GRID2, AFF2, PPM1D, MNT, GNB1L, POGZ, NAA15, PRKN, ALDH1A3, SCP2, ADSL, NRXN3, AMT, KIAA0232, RASSF5, CACNA1H, DEPDC5, LMX1B, CCIN, PPP3CA, PCDH10, INPP1, GRIK2, VDR, SRCAP, MSX2, AGO4, PCDHA5, EBF3, RNF135, DIXDC1, ATP10A, GRIA2, DOCK4, AMPD1, MYH10, BIRC6, TAF1, HNRNPUL2, LAS1L, EIF4E, CNTNAP4, PRODH, DYNC1H1, KHDRBS2, TRPM1, MEGF10, SIN3A, CNKSR2, ACTB, MUC4, TET2, STK39, CMPK2, FOXP2, HECW2, ADORA3, GRIN2B, CACNB2, QRICH1, POMGNT1, FXN, DLG1, ATP1A3, SYNGAP1, ZNF292, HDAC4, LAMA1, RANBP17, DOCK8, WDR26, MDGA2
